Paper: PMC4007997
Gene lists read by software from the paper's tables and supplementary files (Rummagene). Names were converted to human gene symbols, whatever the organism studied; row order is not kept.

Column: 1477-5956-12-15-S3.xls-Sheet0-2000-2013_Ingenuity_Systems_Inc_All_rights_reserved
Caption: transcription regulators, which may be causal to the observed protein expression changes (Additional file **3**)  Additional file 3List of upstream regulators of membrane protein changes in RLSCs when they undergo hepatocytic differentiation  Click here for file
Genes (303): PDZK1IP1, KIT, KRAS, DVL3, CCN5, PLIN1, PLAUR, SLC12A6, MMP3, TP63, LOXL3, INS, ITGB6, CNTN1, DSP, MRAS, ALDH1A1, HNF4A, FAF1, CEBPA, MCAM, EHMT1, FBLN5, HGS, SMARCA4, MITF, GFAP, WNT7A, SNAI2, ATP1A2, HRAS, HCK, NFKBID, KLF4, FZD9, LCOR, CPT1C, LGALS1, AZGP1, CLDN7, GCK, FGF3, VCAN, PPARA, DAB1, SRC, IQSEC1, PNN, GNRH2, CYP51A1, SIX4, EDN1, WT1, SIX1, TGFBR3, SREBF1, IL5, SP1, FDCSP, BMP6, VIP, HIPK2, PTP4A3, WNT5A, GRHL2, NME3, NR2F1, EGFR, MUC4, SPARC, CD44, CSNK2A1, RAB1B, KLK6, ATP7B, BRD2, CDCA7L, PPARG, ADAM9, WASF1, FXYD5, IL13RA2, SFRP4, VIM, TIMP3, PEX5L, AKT1, RUNX2, ENO1, HSF4, HTATIP2, UGDH, POU5F1, ARHGAP24, SOX8, CCN6, TCF12, NREP, SP3, SPDEF, TGFB1, GNA12, APAF1, MEIS2, RPTOR, CREB1, CLDN4, GDF15, PAK1, ZEB2, GPI, ETV4, MAD2L2, EDN3, PAPOLA, GJA1, PTGS2, AURKA, CLDN1, CDKN1B, CLDN3, HIF1A, LIPE, TIAM2, CTBP2, COMMD1, INHA, EZR, CLCA2, LEP, MAP2K1, ZNF148, PPARGC1B, DCX, KLF8, ZNF224, TGFBI, HOXA7, PITPNA, DYSF, NR5A1, MYCN, HDC, RXRA, ATXN2, TBX3, AKAP12, HR, RNH1, PRL, INSIG1, SUZ12, TFF3, TERT, ZBTB33, TBXT, RLIM, NDRG1, GLI1, PODXL, SREBF2, MST1R, CDC73, ABCC8, NR3C2, CRK, TGFA, HNRNPAB, CDH2, INSR, LAMC1, SCUBE3, IQGAP2, HDAC6, POSTN, MKI67, EEF1D, XPA, CHRM3, SCAP, SOX4, ITGA9, MTOR, SMURF2, TNF, TCF3, TRIM54, ITGA6, AR, CTNND1, LPIN1, F11R, FMR1, HTT, ITGB1, FGF10, CACNA1C, REL, RRAS2, GALNT3, ATF1, NRIP1, APC, FOS, SIRT1, BSG, DNAJB4, FOXA1, PLPP3, POR, SP2, GCG, GH1, ARNT, CD38, MYB, PLN, HDAC3, ZEB1, MIA, CHD5, NCSTN, RARB, RND3, NR0B2, SIRT2, KCNJ11, PTGFR, CDX2, COMP, CMTM8, GDNF, ESRRA, MYC, SPTAN1, FGFR1, TFAM, PGK1, ESRP2, EGF, AK1, OGA, LOXL2, SLIT2, TP53, IL4, CEL, PTK2B, ADCYAP1, GATA3, RGS16, SEMA3A, CXCL12, TWIST2, LOX, VHL, TGFBR1, CEBPB, APOA2, BMI1, PARK7, KLF15, CDH4, ERBB2, SAFB, MAPK1, PTGES, SPRED2, CLTRN, VEGFA, CSNK2A2, MGAT3, FGF2, NHERF1, PALS1, PNPLA2, ZFYVE9, SRY, SATB1, PRKAR1A, KLF10, SLC39A6, GATA4, OGT, CBX7, GALNT6, PTTG1, TWIST1, CTBP1, GMNN, HOXD10, WDR5, RGCC, MAP3K4, CDH1, SYVN1, IGF1R, PCK1, MUC1, JUN, NF2, MARCKSL1, CBR1
